Paper: PMC11971360
Source: Rummagene, which extracts columns of genes from supplementary tables. Genes are given as human symbols even where the study used another organism, and not in the table's order.

Column: 41598_2025_96325_MOESM1_ESM.pdf-1-Unnamed_0
Genes (11): TLN1, TUBB4B, SAA2, SAA1, CFHR3, VCL, TUBB1, TPM4, FLNA, CD9, CAVIN2

Column: 41598_2025_96325_MOESM1_ESM.pdf-2-Unnamed_0
Genes (9): TUBA1A, PECAM1, ITGA6, PKM, PLEK, HSPB1, CFHR4, FCER1G, S100A9

Column: 41598_2025_96325_MOESM1_ESM.pdf-4-Unnamed_0
Genes (12): FN1, SPTA1, SLC4A1, ANK1, APOC2, GCFC2, SPTB, MBL2, APOC3, PRDX2, OIT3, CAT

Column: 41598_2025_96325_MOESM1_ESM.pdf-5-EPB41
Genes (9): VWF, KCTD12, COL1A2, SPP2, APOC4, STOM, COL1A1, NUCB1, CTSD

Column: 41598_2025_96325_MOESM1_ESM.pdf-6-Unnamed_0
Genes (5): C16orf54, NOTCH3, PCSK9, VASN, C1QC

Column: 41598_2025_96325_MOESM1_ESM.pdf-8-Upstream_Regulator
Genes (6): RELA, IL1A, IRF6, RETNLB, CCR2, HIPK2

Column: 41598_2025_96325_MOESM1_ESM.pdf-10-Unnamed_0
Genes (8): SAA2, CFHR4, APOC4, VWF, APOC3, C1QC, MBL2, SAA1

Column: 41598_2025_96325_MOESM2_ESM.xlsx-Rel_quant_EV_prot_Vesiclepedia-Unnamed_1
Genes (537): FCAMR, CDH5, YWHAZ, VNN1, GP5, SERPIND1, ACTA1, MUC16, TUBB2A, PARVB, PIGR, PTPRG, SERPINA4, S100A9, KPRP, VASN, ACTN4, CCL5, BSG, MSN, TF, ABI3BP, CLU, P4HB, AFM, ITGAL, GPRC5C, MUC4, CAVIN2, LRP1, BPIFB1, DDX21, EHD3, APOD, ITIH1, C1RL, APOC3, S100A7, ATP5F1B, TGFB1, CFH, RBP4, FGA, NUCB1, LBP, FCN3, BANF1, PON3, ADGRG6, FTL, UBA1, C9, ITIH3, PSMA1, GRN, MUC5B, TGM3, PPIA, CFHR2, DSP, PRDX2, TMOD1, TFPI, ADAMTS13, RPLP2, CPN2, ITIH2, GP1BA, COL1A1, EPB41, APCS, F13B, SERPINA3, VTN, CD163, CFI, GOLM1, PSAPL1, ILK, MST1, SPTB, APOC2, ANXA2, MYCT1, PCYOX1, ATRN, FCER1G, F9, PI16, PLTP, ARF3, C4BPB, ORM1, PRDX6, TUBB4B, APOF, PF4, AGT, HSPB1, HBD, SERPINC1, MFGE8, MDH2, COMP, APOC1, PTPRC, ACP3, GSN, YWHAB, COL6A3, ACTB, PFN1, ICAM1, C1orf56, PROZ, OLFM1, PLEK, F7, FBLN1, CAP1, PRDX5, DSC1, GNAI3, PRAP1, ALPL, FABP5, MYH9, EPB42, APOB, XPNPEP2, FETUB, PYGM, PRG2, ADAM10, BAIAP2, ALDH1A1, GLIPR2, LDHA, HRG, AKAP12, SVEP1, CD14, SNCA, GP9, C1QA, FERMT3, VCL, MAPRE2, MADCAM1, LUM, LDHB, ANXA1, CALR, MUC1, RAP1B, MYH14, COL12A1, NT5E, F11R, DBH, CHL1, SERPINF2, CASP14, SHBG, GGCT, RPS12, CORO1A, EPS8, MBL2, VCAM1, F13A1, APEH, EMILIN1, SERPINA7, CAPNS1, LCN2, PTPRJ, SNAP23, C2, ADIPOQ, ECM1, BST2, FGG, NUCLEOLIN, YWHAQ, ITGA2B, CAPZA1, ZYX, HNRNPH1, GNAQ, FCGBP, F11, LYZ, HLA-C, HGFAC, SLC4A1, ITLN1, STXBP2, CRP, CTSD, MUC2, TAGLN2, CD5L, MME, HSPD1, KCTD12, HSP90AA1, LAMA2, TNXB, MTTP, EXTL2, ACTN1, C8G, FLOT1, APOL1, ST8SIA4, TYMP, IQGAP1, C8B, DSG1, TPM1, BCHE, CDHR5, CD9, GPLD1, NAP1L1, ANGPTL6, TMSB4X, PSMB1, LYN, TPM4, FGB, C4BPA, RAB8A, MYL6, KPNB1, C1S, MASP2, MASP1, HABP2, NOTCH1, MUC17, GAPDH, SLC2A1, ITGA2, PGLYRP2, NOTCH2, PLXDC2, FGL1, IGF2R, F12, CD44, HP, LAMC1, CORO1C, KPLCE, NOTCH3, CD36, POSTN, LRG1, MCAM, FGL2, FN1, HBG2, PXDN, STOM, SOD3, FLNA, CPS1, SERPINB1, TGFBI, CFB, B2M, SAA4, CLEC3B, HSPA5, C5, NIF3L1, THBS3, ENPEP, CCT7, RAB1B, GNAI2, DEFA3, S100A12, DCD, CRNN, SERPINA10, GC, C1R, ARG1, DPP4, GSTP1, ITGB3, TUBB, SBSN, FGFBP2, ITGA6, SERPINA5, SELENBP1, SELL, JUP, APOM, GCFC2, DMBT1, SDCBP, SERPINB3, F5, DUSP14, CETP, HLA-B, F10, ICAM2, ITIH4, POF1B, ENO1, ATP5F1A, PM20D1, IHH, LGALS3BP, ARHGDIA, SAA1, PCSK9, ACTR3, ACTG1, IGLL1, CP, LTF, ERN1, TXN, MMRN1, SEMG1, C3, C7, APOA1, CPN1, ANGPTL3, FCN2, PKM, ANXA5, PKP3, SFN, CFP, PDLIM1, GGT1, LTB4R, CFHR1, C8A, PSMA7, SERPINF1, CD81, CCT2, FBN1, TLN1, COL6A1, PRKAR1A, APOE, COLEC10, SERPINA6, HPX, FCGR3B, ADGRF5, APMAP, PROS1, VCAN, HMCN1, MYL12A, FAT1, PON1, QSOX1, AZGP1, LTBP1, BASP1, A2M, CRTAC1, PROC, SPTA1, COLEC11, ANPEP, FAT4, FCN1, TUBB1, C1QB, PKP1, PTPRZ1, BTD, EEF2, H2BC13, LAMB1, TUBA4A, SELP, LCAT, SERPINA1, GP1BB, PRG4, PCBP1, F8, SELENOP, DSC3, LGALS3, H2AC14, PECAM1, SPRR2E, DSG2, MYH2, ORM2, CALML5, SFTPD, NCAM1, PSMB3, S100A8, KRT18, IVL, PDCD6IP, EHD1, SRGN, HEG1, MPIG6B, THBS4, PPBP, TPM3, TNN, C1QC, YWHAH, VCP, IGFALS, C6orf120, AHSG, ATP1A1, YWHAE, APOA2, ANTXR2, GANAB, CAMP, PTGDS, CD226, JCHAIN, DIAPH1, CFHR3, HYAL1, HSPA8, CDC42, CFHR4, HBB, PLA2G7, PDIA3, APOA5, C1QTNF3, AMBP, APOH, CAT, WDR1, ALDOA, COL6A6, INHBE, ANK1, CD109, LAMB2, TCP1, KRTDAP, MPP1, A1BG, CEACAM1, IGFBP3, CNDP1, ARPC1B, MEGF8, CCT6A, PLG, SPARCL1, RALB, SFTPB, CAPN1, OIT3, VASP, PSMA2, EZR, MARCO, RPS27A, LCP1, SERPING1, TSKU, STATH, EEF1A1, TUBA1A, NCKAP1, COL18A1, GPNMB, CLTC, HLA-A, KLKB1, SFTPA2, APOC4, CLIC1, SPP2, PGK1, HSPG2, ANGPT1, F2, COL6A2, SAA2, TTR, CCT5, NID1, CDHR2, VWF, LPL, ITGB1, COL4A1, HSP90B1, SLC2A3, PRDX1, COL1A2, CFHR5, C6, TFRC, GPX3, SLC38A10, SRC, RSU1, TKT, SSC5D, PIP, CFL1, RELN, ALAD, PRSS3, RHOA, PTPRF, KNG1, HPR, CES1, PNP, PSMB5, CNTN1, EFEMP1, TNC

Column: 41598_2025_96325_MOESM2_ESM.xlsx-Rel_quant_EV_prot_Vesiclepedia-Unnamed_2
Genes (100): CD81, ANXA2, CDC42, TPI1, HSP90AA1, KRT10, H4C6, GDI2, H4C15, CLTC, FLOT1, BSG, ITGB1, H4C5, TLN1, H4C13, GNB2, SLC3A2, PGK1, CD63, AHCY, GNAS, LGALS3BP, CCT3, H4C16, H4C8, ENO1, RAB5C, YWHAB, HSP90AB1, MYH9, CLIC1, SDCBP, RAB1A, ACTB, MSN, PFN1, ANXA7, ACTN4, PKM, YWHAZ, ATP1A1, ACLY, GNB1, KRT2, TCP1, FLNA, H4C11, ALB, A2M, GNAI2, EZR, H4C9, YWHAQ, RAP1B, CD9, H4C3, KRT9, LDHB, CCT2, IQGAP1, FASN, C3, PRDX2, GAPDH, EEF2, EEF1A1, TUBB, GPI, UBA1, PRDX1, TFRC, H4C2, ANXA1, ANXA5, FN1, TSG101, H4C12, PPIA, PDCD6IP, ACTN1, RALA, YWHAE, VCP, GSN, H4C4, HLA-A, H4C14, RAB7A, YWHAG, LDHA, RAC1, KRT1, HSPA8, RHOA, H4C1, CFL1, RAB10, ALDOA, ANXA6

Column: 41598_2025_96325_MOESM2_ESM.xlsx-Rel_quant_EV_prot_Vesiclepedia-Unnamed_3
Genes (72): RHOA, EEF2, A2M, BSG, H4C4, ACTN4, YWHAB, LGALS3BP, PRDX2, CFL1, YWHAZ, H4C2, EEF1A1, CDC42, H4C5, H4C8, EZR, H4C3, PDCD6IP, LDHB, H4C6, HLA-A, CLIC1, TUBB, GNAI2, YWHAE, PRDX1, YWHAQ, ACTN1, H4C14, HSP90AA1, GAPDH, RAP1B, FLOT1, CLTC, ANXA2, CD81, ALDOA, PKM, C3, H4C16, TLN1, H4C15, CCT2, H4C11, TCP1, ANXA1, ITGB1, MYH9, UBA1, H4C9, VCP, PPIA, SDCBP, PGK1, MSN, IQGAP1, GSN, H4C13, PFN1, H4C1, H4C12, TFRC, HSPA8, ATP1A1, ANXA5, LDHA, CD9, ENO1, ACTB, FN1, FLNA

Column: 41598_2025_96325_MOESM7_ESM.xlsx-DE_analysis_of_EV_prot_results-Unnamed_69
Genes (326): QSOX1, PPIA, MBL2, SERPINA1, COL6A3, C16orf54, COLEC11, BPIFB1, SHBG, APOE, NUCB1, IGFALS, MEGF8, S100A9, PIP, ITGA6, APOA4, FCN2, F5, COMP, PTPRZ1, CLEC3B, CNDP1, JUP, F13B, PDIA3, MASP1, HSPB1, HSPG2, SBSN, BCHE, HLA-B, FCER1G, COL6A1, PRDX6, SERPINC1, CFB, FCN1, PIGR, APOL1, KLKB1, GC, LRG1, SLC2A1, AHSG, LTBP1, HLA-C, JCHAIN, POSTN, CFI, SERPINF1, NID1, LUM, SELENOP, ATRN, SERPINA4, VTN, YWHAZ, F2, MPP1, MMRN1, APOF, MARCO, ORM1, MYH9, PKM, DDX21, TAGLN2, EFEMP1, CP, MUC5B, ACAN, HMCN1, NOTCH3, LAMC1, FN1, ILK, TLN1, VCL, COLEC10, VNN1, ECM1, SSC5D, FERMT3, CD36, A2M, ANPEP, HBB, CAT, GP1BA, SERPING1, C1RL, THBS4, RBP4, C2, SERPINF2, ADGRF5, IGLL1, FLNA, LCAT, HGFAC, TNC, IHH, TNN, GOLM1, SLC4A1, SPP2, SPARCL1, CPN1, RELN, GNAI2, DSP, EMILIN1, IGFBP3, FAT4, HPR, LPA, ACTN1, ANGPTL6, C8G, PDCD6IP, PLA2G7, CAMP, C8B, CRTAC1, FAT1, TPM4, HEG1, C4B, ARG1, APOH, PCSK9, CORO1C, APOM, APOC3, HRG, COL1A2, APMAP, TFPI, H4C1, GSN, ITIH4, AFM, F13A1, CAVIN2, ACTB, CAP1, APCS, TMSB4X, EPB41, C6, ANXA1, LGALS3BP, APOA2, KPRP, TPM3, DSG1, VCAM1, C1QTNF3, NOTCH2, CHL1, CD14, C1QC, PZP, MASP2, HSPA8, ADAM10, SERPIND1, PSMB1, SELL, C8A, C5, APP, PECAM1, APOC4, PTPRC, KCTD12, HLA-A, F11, KNG1, EZR, ITIH1, CFHR2, LAMB1, CD9, PTPRJ, PRDX2, SERPINA6, FBLN1, CFH, COL6A2, C1QA, PLEK, PTPRH, MST1, LBP, C4BPA, CLU, SPTB, SRGN, HBD, S100A7, MSN, CFHR5, ORM2, HP, VCAN, TGFB1, DSC1, TFRC, CD44, PF4, AMBP, C1QB, TTR, ITIH2, ANGPT1, APOC2, CES1, TUBB1, S100A8, TXN, HPX, NOTCH1, PFN1, SDCBP, SERPINA3, ENO1, TUBB4B, APOD, TGFBI, VCP, ITGB1, DBH, ADAMTS13, LRP1, SVEP1, PI16, C9, C4A, CFL1, C7, TNXB, CTSD, CNTN1, C4BPB, APOB, APOA1, SAA4, HMCN2, CD5L, TF, SFTPD, PGLYRP2, B2M, CFHR3, COL18A1, FGG, C1S, ADIPOQ, LAMA2, ANK1, ITIH3, COL1A1, PLTP, OLFM1, GAPDH, FGB, HBA1, PRG4, ALAD, CPN2, NCAM1, FCGBP, CDH5, AZGP1, ABI3BP, GPX3, ITGB3, F12, ADGRG6, F10, PCYOX1, PLG, APOC1, HSPA5, ICAM2, GPLD1, C1R, CFHR1, F7, GANAB, AGT, CFP, C3, SAA2, SAA1, VWF, ITGA2B, PON3, HSP90AA1, VASN, CD109, CFHR4, PON1, FBN1, MUC4, EPB42, APOA5, PROS1, PPBP, FGA, OIT3, FCN3, ICAM1, STOM, LAMB2, SERPINA10, HABP2, A1BG, P4HB, LPL, CETP, GP1BB, PLXDC2, SPTA1

Column: 41598_2025_96325_MOESM8_ESM.xlsx-Serum_MaxQuant_data-Unnamed_6
Genes (288): CCL14, HBA1, IHH, YWHAZ, SERPINA1, HSP90B1, C1S, JCHAIN, FCN3, SERPINA7, OLFM1, LDHB, THBS4, SERPING1, SPARC, CPN1, SCGB3A1, MMP25, PTPRH, C8G, SELENOP, MBL2, SEMA4B, IL6ST, MB, COL18A1, CA1, A1BG, PRTN3, FBN1, SERPINA3, LPA, HSPG2, UMOD, SHBG, SERPINF1, PROC, APCS, GGH, PF4V1, CFI, LGALS3BP, C1QB, TGFB1, PRG4, IGFALS, C1orf56, FLNA, ECM1, FGG, LCN2, CRISP3, GP1BA, LCP1, EFEMP1, CTSG, MAN1A1, PLXDC2, HBB, LRRD1, INHBC, GSN, AFM, COLEC11, PTGDS, LDHA, F13A1, ALB, APOF, APOB, CPB2, MMP9, PGLYRP2, BTD, F2, FCGBP, C1RL, APOD, VWF, SAA2, PRDX2, CTBS, ATRN, APOC4, CA2, COL6A1, PROCR, PSAP, NRP1, C4B, HRG, ACTG1, HP, APOH, CFH, ANG, ACTB, ITIH1, C2, F13B, LMAN2, SERPINA5, C4BPA, CNDP1, LTBP1, S100A9, IGFBP4, PEPD, NID1, SAA1, FN1, C8B, SERPINF2, CLEC3B, ORM1, FCN2, PFN1, POSTN, PLTP, CLU, IGFBP3, LUM, SERPINA10, A2M, ITIH4, RBP4, GAPDH, C8A, TMSB4X, F7, B2M, F5, HABP2, PPBP, APOC2, HBD, F10, OGN, APOM, VNN1, CCL18, APMAP, KNG1, CST3, KLKB1, SERPINA6, CD163, RIGI, SERPINA4, KRT10, ICAM2, GPC6, ALCAM, CD14, C7, HSPA5, TFRC, PCSK9, CFHR2, BCHE, AHSG, SRGN, MSANTD2, APOC3, TF, IGL, C4A, C9, ITIH2, ADIPOQ, CTSD, RNASE4, RNF14, C1QA, KRT1, RARRES2, APOC1, CD5L, ORM2, FGB, CDH13, CAT, CP, CFD, AGT, PZP, C5, PROZ, TIMP1, AZGP1, HPX, APOA2, SELL, LYVE1, CFHR5, SPP2, C4BPB, CHL1, COMP, CFHR4, FAH, VTN, CDH5, PRDX6, F12, LTF, CFHR3, C1QC, RNASE1, HPR, ENPP2, PON1, CFHR1, APOL1, MCAM, TLN1, MINPP1, CAMP, SERPIND1, DBH, ITIH3, TGFBI, SERPINC1, CRNKL1, FGA, LCAT, PCOLCE, C1R, GPX3, C3, VASN, IGFBP6, KRTDAP, CFP, MASP1, APP, APOA1, IGF2, COL6A3, GP5, MMRN2, FCGR3A, GC, PROS1, PF4, PIGR, APOA4, ADAMTS13, LRG1, LBP, APOE, THBS1, TTR, IGLL1, PI16, ALDOB, ERN1, LOC102724971, C16orf46, F11, MASP2, SAA4, MST1, QSOX1, ALDOA, ELANE, LGALS1, F9, MMRN1, PON3, VCAM1, CPN2, AMBP, CRTAC1, GPLD1, FCGR3B, PLG, HGFAC, PCYOX1, CFB, IGFBP2, FGFBP2, CETP, CD44, FBLN1, FETUB, C6, LYZ

Column: 41598_2025_96325_MOESM9_ESM.xlsx-Reliably_quantified_EV_proteins-Unnamed_6
Genes (529): CORO1A, PTPRZ1, TAGLN2, PGK1, DSG2, APP, PSMB5, PECAM1, S100A8, ACTN1, F11, PRKAR1A, MADCAM1, CNTN1, TPM1, ATRN, PTPRH, SERPINA1, S100A9, PROZ, EHD3, PRSS3, FABP5, ICAM2, STXBP2, SBSN, PF4, PPBP, CAPZA1, GPLD1, CDH5, CD226, MPP1, SELENBP1, GNAI2, KPLCE, TGFBI, CAP1, PKP3, APOA5, F5, SELP, SOD3, SDCBP, SLC38A10, LYZ, ARPC1B, SAA1, ANXA1, NID1, MME, VCL, SHBG, ST8SIA4, ALDH1A1, BPIFB1, HBD, MUC5B, TCP1, ANGPT1, CD36, ORM1, C1orf56, HSPA8, CPN1, MYH9, TPM4, APMAP, C1QB, YWHAQ, TUBA4A, IGFALS, TGFB1, HSPG2, ANK1, YWHAH, C7, PTPRG, C3, CAPN1, MCAM, C5, HNRNPH1, PTPRC, PIP, MTTP, OIT3, BST2, CCT2, PSAPL1, CCT5, PLEK, C6orf120, MYH14, ADIPOQ, PRG2, SFN, ANGPTL6, ALAD, MARCO, HLA-B, LCAT, GRN, ENO1, VASP, ADGRF5, PPIA, PDIA3, HSPB1, PARVB, EXTL2, LGALS3, PON1, C16orf54, HBA1, LUM, LGALS3BP, MBL2, EEF2, QSOX1, APOL1, PRDX1, CCL5, MUC2, HMCN1, LTB4R, SERPINA7, ABI3BP, HBB, SERPINA6, MST1, SPTA1, FGA, ILK, ITGB1, ACTG1, MAPRE2, SFTPD, DPP4, PRG4, THBS4, TUBB1, FLOT1, FN1, RPS12, GP1BB, CAT, SLC4A1, C4A, MEGF8, ALDOA, ADAM10, FLNA, CFHR5, ORM2, PTPRJ, HEG1, NAP1L1, IGF2R, MASP2, TTR, GPNMB, SEMG1, ANTXR2, ACTN4, CLU, PCSK9, CFL1, H4C1, F11R, ITGA6, RBP4, COMP, TKT, ITIH1, BAIAP2, C4BPB, LGALS7, KPNB1, HRG, FCAMR, CD14, CDC42, PIGR, MASP1, TLN1, KCTD12, C4B, FBN1, PSMB1, PI16, PKM, VWF, PDCD6IP, CNDP1, PRDX2, ITGA2, CES1, FGB, COL6A1, C1QC, PROC, COLEC11, PRDX6, DSC3, SERPINB1, ITLN1, TNC, SNAP23, GPX3, LYN, SFTPB, LDHA, ERN1, TNN, APOH, OLFM1, PTGDS, LCP1, TUBB, LPA, APOA1, A2M, MDH2, EPS8, MUC1, CLEC3B, APOC1, RALB, FCN2, APCS, APOD, HPX, COL6A2, EZR, FBLN1, VTN, IHH, SPTB, C1QA, PXDN, HP, HSP90B1, IGFBP3, UBA1, JUP, S100A7, FGL2, JCHAIN, TUBB4B, SERPINB3, EPB41, DBH, ACTB, APOC4, LAMC1, APOA4, ACTR3, LBP, ADGRG6, ARG1, CRNN, PCBP1, ANGPTL3, APOC2, ITIH4, CFHR2, PLTP, FCN1, RELN, HPR, F9, ATP5F1A, PON3, CFP, TXN, APOA2, ARHGDIA, NUCB1, F13A1, IGLL1, PCYOX1, KRT18, H3-3A, SERPINA4, HLA-A, COL4A1, FCER1G, SSC5D, PTPRF, C1QTNF3, INHBE, NUCLEOLIN, NOTCH2, FGG, ITGB3, NIF3L1, BTD, RAB8A, GOLM1, HMCN2, AHSG, LAMB1, CLTC, COL12A1, PKP1, AFM, EMILIN1, CLIC1, CD109, LAMA2, CFHR4, DDX21, P4HB, CASP14, C1RL, COL6A6, RSU1, DMBT1, ECM1, TMOD1, ANPEP, PDLIM1, LPL, HABP2, FTL, CDHR5, AGT, VCAN, PFN1, PSMA2, DSC1, PLA2G7, ENPEP, PNP, MFGE8, CHL1, BASP1, C8G, SELENOP, C4BPA, ICAM1, APOF, ITGA2B, ALPL, GC, POF1B, COL1A1, FCN3, SERPINA3, ACP3, C8B, GAPDH, TNXB, YWHAE, SLC2A1, CFHR3, TGM3, BSG, XPNPEP2, C2, KLKB1, PSMA1, GSN, HGFAC, STOM, ATP5F1B, EFEMP1, CEACAM1, VCAM1, THBS3, F8, ITGAL, F13B, CAMP, F2, GLIPR2, KNG1, SNCA, CALML5, SERPIND1, TMSB4X, WDR1, MUC16, TF, GP1BA, GNAQ, ADAMTS13, FCGBP, ITIH3, APEH, YWHAB, TFRC, CFB, CTSD, TPM3, DSP, MUC17, TYMP, CAVIN2, CCT7, CFHR1, GPRC5C, F12, DUSP14, HLA-C, CD163, PRDX5, CFI, CPS1, DIAPH1, SERPINA10, AZGP1, SERPINC1, STATH, EHD1, PGLYRP2, F7, GP9, IVL, NCAM1, SVEP1, LTF, FAT1, PLXDC2, PLG, PM20D1, B2M, FGFBP2, BCHE, GANAB, SERPINF2, KRTDAP, VASN, CDHR2, ANXA5, SERPING1, TUBA8, APOM, SERPINF1, NT5E, YWHAZ, CD81, NOTCH3, APOE, ACAN, CORO1C, C9, DSG1, PRAP1, HYAL1, HSP90AA1, AKAP12, APOB, COLEC10, APOC3, LAMB2, FAT4, FETUB, SAA4, C1R, SPP2, CRP, VCP, ZYX, PSMB3, SRGN, C8A, SELL, CETP, TFPI, HSPA5, C6, EPB42, CD5L, MMRN1, COL6A3, LDHB, IQGAP1, MYL6, COL1A2, PZP, CD44, GGCT, POSTN, F10, MUC4, KPRP, CRTAC1, COL18A1, S100A12, VNN1, BANF1, NCKAP1, LRG1, FGL1, HLA-DRA, HSPD1, CCT6A, FCGR3B, RPLP2, GSTP1, GNAI3, PROS1, NOTCH1, PYGM, SERPINA5, SPARCL1, LCN2, MSN, LTBP1, CP, CFH, CPN2, SRC, SAA2, CD9, TSKU, AMBP, CAPNS1, DCD, MYCT1, FERMT3, GP5, ITIH2, CALR, LRP1, A1BG, C1S
